Paper: PMC11152244
Source: Rummagene, which extracts columns of genes from supplementary tables. Genes are given as human symbols even where the study used another organism, and not in the table's order.

Column: rpmesp-41-01-13351-s001.pdf-2-S25; rpmesp-41-01-13351-s001-es.pdf-2-S25
Genes (10): RPS18 RPS15 RPS16 RPS20 RPS13 RPS21 RPS19 RPS24 RPS23 RPS17
